Gene lists read by software from the paper's tables and supplementary files (Rummagene). Names were converted to human gene symbols, whatever the organism studied; row order is not kept.

Genes (7): PRF1, HAVCR2, GZMA, GZMB, KLRD1, IL2RB, TBX21
Column: 41598_2024_Article_77242.nxml-Table_2-Gene

Paper: PMC11564734
